Gene lists read by software from the paper's tables and supplementary files (Rummagene). Names were converted to human gene symbols, whatever the organism studied; row order is not kept.

Genes (220): CDK1, GBP5, LBP, TTR, TUBB, EFEMP1, PRAP1, ACTB, FGB, TPI1, GC, ITIH2, C8B, C1QB, SHBG, MST1, APOE, FBLN1, APOA2, CCDC170, GSR, SRRM2, KNG1, VWF, SERPINA10, MAD1L1, QSOX1, NACA, CCT7, CCT2, CLEC3B, PROC, PEPD, TRIM17, LRG1, NPM1, CD14, FAH, MIA3, CLU, PON1, CFH, CPN2, C8A, ITIH4, FTMT, FGA, CP, C7, PIGR, F12, MDH2, VIM, F2, P4HB, HSPA6, ALB, C4BPA, CASP3, HNRNPU, CUTA, ARL8A, CA2, KMT2D, CTSS, VNN1, APOD, ITIH3, CPN1, SAA4, KLHL42, C2, MB, VLDLR, DUT, SFN, NUCLEOLIN, F8, PROS1, AFM, ARHGAP5, GPX3, EIF5A2, GSN, ACADS, LGALS3BP, APOB, CFD, RBP4, CFP, F13B, FGG, CD44, CFL1, HP, C9, PCYOX1, CD5L, RPLP2, PLOD1, SERPIND1, F13A1, MGAM, COL6A3, APCS, CFI, HBP1, TF, EEF2, A1BG, SERPINC1, HEMGN, AFDN, MBL2, OMD, HABP2, POLD4, LRRCC1, C1QA, HBB, DPYS, KPNB1, ALDOB, PGLYRP2, VTN, SERPING1, FETUB, BLVRB, CRP, SCN2A, ZNF181, LCAT, RPS28, COL6A1, KLKB1, CAND1, SERPINA5, IL1RAP, PAPSS1, SOX13, H2BC12, CPB2, CHIA, EEF1G, RPLP1, BEX2, COLEC11, TMSB4X, IGK, IGL, RPS6KA3, COL1A1, PF4, APOC4, KIF21B, NME2, C6, GANAB, C1S, RPL27A, ABCC1, F5, STK31, HRG, APOH, ITIH1, PGK1, PRDX2, AP3B2, PFN1, C8G, ZNF500, DNAAF9, AMY2A, MSH3, MSN, THBS4, OSMR, PLG, A2M, APOF, THBS1, MMP15, RGS10, AZGP1, PTMA, HPX, STRN, MASP2, COMP, CD59, C5, STAM, CKM, LDHA, MASP1, HSPE1, TGFBI, RBM12B, IGFALS, EEF1B2, NCAPD2, C3, C4A, ENO1, SERPINH1, FRMD6, HSP90AB1, SEL1L, SRSF7, HGFAC, F9, C1R, LDHB, ALDOA, SLC4A1, DST, ECM1, CPQ, F10
Column: Table_1.XLSX-Sheet1-Gene_Names

Paper: PMC11298483
